Paper: PMC6744493
Gene lists read by software from the paper's tables and supplementary files (Rummagene). Names were converted to human gene symbols, whatever the organism studied; row order is not kept.

Column: 41598_2019_48318_MOESM2_ESM.xlsx-Table_S1-Table_S1_The_BRCA_DEG_module_assignment
Caption: containing from a few DEGs to over hundreds of DEGs (Fig. 2, Supplementary Tables **S1**)  Supplementary Table S1-S11
Genes (1683): MAMLD1 SCN4A PCDHB4 SLC38A3 NRG1 IQSEC3 TMEM71 CLSPN CRAT CLU MAD2L1 GPX3 SLC7A2 RACGAP1 ZNF471 ADGRD2 GSTA1 PPP1R12B DMTN AMT HBA2 THRSP DPT ARHGAP36 STC2 PLLP ADAMTS3 ARHGAP6 SGO1 SAA1 THSD4 TAL1 DOK5 MAP3K5 RNASE7 TF CLIP4 IL17B TRHDE TDRD6 CHRDL1 PCDHGA2 KLHL35 TNFRSF18 JPH4 TNFRSF8 PTPN21 DEPP1 CKAP2L NR4A3 TNNT3 ISG15 DMRT2 COL1A1 KIF20A FAM3D GPRC5A CORO6 ZFP36 RNF128 CREB5 SLC4A4 SLC35G1 VWDE CCDC9B PENK TMEM40 FUT6 PTGER3 KANK1 HAP1 KIF17 DSG3 FDCSP ITGA7 CES1 CEACAM5 FMNL2 MRAP TICRR CENPI PDZRN4 FERMT2 KRT14 NKAIN1 HOXD3 ALDH2 NIPSNAP3B CRY2 ZIK1 MGLL ZNF229 PTCH1 NPAS3 MITF HYAL1 GRAMD2B ACVR1C MUC15 GIPC2 ZNF98 GSTM5 ADAMTS5 SGSM1 CENPE TXNIP LGR4 PYGO1 NEDD9 HOXA1 MKX KRT6A AIF1L BAALC KCNG1 IGDCC3 TUBB2B SAA2 RELN FOLR1 GPR87 GALNT17 SHE RGCC AMOTL1 PTPN20 IGFBP6 CCDC68 ZSCAN23 TNXB HEPACAM MROH8 ANGPTL1 FAM13A PRX ADAM12 FERMT1 CDCA2 S100P PDZD4 SIK2 MPPED2 ENHO CADM3 SLC44A4 CLDN10 MYEOV LRRC2 CYP4Z1 CFAP45 TCEAL7 CAPN6 CILP2 IRX6 SFMBT2 ATF3 UNC5A MS4A1 CA4 DDIAS HIF3A COL4A6 TMEM255A CCDC82 LIX1L EBF3 NCOA7 HAS3 GYPC PHYHD1 SCNN1B MYO15B UGT2B15 CA11 CDC25A ANTXR2 MPZ FAM171A1 TNMD PTN ACACB BMX IL6 FXYD6 PKNOX2 POLE2 GNG11 CCL28 ABCA8 CDSN HID1 ROR1 PIGR AMPD1 FLT4 TMEM220 KLF2 ADGRL2 DSC1 ULBP3 HPSE2 PCCA AGR3 ZNF662 CPED1 ME3 EMILIN3 BMERB1 SCN4B CRYBG3 DEFB132 PLIN4 ACADL AVPR2 IL11RA OBP2B MYOM1 SLC27A6 LRP8 GPD1 XG SLC16A4 SOSTDC1 ZNF540 SCN9A GYG2 HSPB7 SOD3 TSPAN7 SLC7A4 ID4 DPY19L2 WDR17 SLIT3 FAM149A KCTD14 HOXA5 AQP4 SLPI MAOA RBP7 MMRN1 KIF11 PLN CNRIP1 WIF1 MMP28 NBPF4 PTTG1 ASF1B ASPNAT ANK2 ADGRB1 DHRS2 CNN1 ACSS3 TMEM132C LPL FAM135A GGTA1 GIMAP5 PELI2 PRELP INPP4B MASP1 NKPD1 CPB1 GLYATL2 GABRE SLC13A2 RAD51AP1 SH3TC2 HAPLN4 ALDH3A1 LRRC70 ZNF676 RASAL1 ERICH3 RIC3 PACSIN1 SCRG1 IGIP TSPAN8 C4BPA PTX3 CASP10 SEMA3G NR2F1 NUSAP1 PRICKLE2 LRFN5 KRT15 HOXA3 UTRN PLCE1 AK5 SLC1A7 PALM IL33 KIF12 PRRT4 MLPH ZNF677 PDZD2 ST6GALNAC3 FOXP2 NEUROG2 ARC SLC29A4 ESPL1 STUM OLFM4 SESN1 PPEF1 SH3RF2 IRX4 CDCA8 HELLS SYNPO2 RGS2 NRIP3 SSPN HOXA6 GNG2 USHBP1 HSD17B2 DHRS3 F12 TRMT9B BMP8A LRP1 PROM1 PKHD1L1 TAFA2 RAD54L PTGDR2 ANGPT1 MYBPC1 CCDC80 NFIX PLCXD3 PPM1K DOP1B NMB SLIT2 MT1M SYT8 HEPN1 CXCL17 ALKAL2 NPY2R ZNF385D GRPR KLHL31 ACOX2 RBM24 SCN5A ZNF486 PHYHIPL FREM1 RETREG1 TRIM36 KCNMA1 AKR1C2 STAC TNNI3K DEMA1 SPOCD1 RGMA GIMAP6 LIMS2 TUBB3 COL10A1 ZNF462 ADCYAP1R1 ELF5 POC1A ECM2 SAMD5 CMKLR2 PLSCR4 LOXL4 NEK10 CDKL2 PI3 KIF5A TACC3 DIXDC1 ZNF132 ABCD2 GNG7 CPA4 MYB PTGFR MYOM3 TM4SF18 RNASEH2A CSRNP3 CHODL PIK3C2G KIAA0408 SCN11A GPR17 GNAI1 PI15 CAPN13 FGF10 ACSL5 SPRY2 KLK11 BTNL9 MCTP2 KLF8 GRIA1 DIPK2B MAPK4 FABP7 FHL1 ATP2A3 TLR4 OGN DUOX2 SLC17A7 SIX1 TGM5 ST6GALNAC1 ACHE TMCC3 FMO1 TRPV6 GLRA3 MS4A2 PAK5 RHOU C1GALT1C1L TNFRSF17 OMD CIDEA STXBP6 GSN HLF CLCA2 CD209 TOX3 KL MME FOXC1 ITM2A GSTM2 FGFBP1 IRS2 IQCN SHC4 CBX7 LDHB FBXO32 SERPINB5 FOS PPP2R2B NTF3 CALML5 RAI2 SHCBP1 BSN CCDC69 CYP2B6 CAVIN2 CACNB2 PCLAF FUT9 ATP7B LRRC46 CHRM1 ZBTB20 TMT1A ASXL3 KLK10 DNAH1 MEOX2 ETV1 SLC10A6 CTTNBP2 PTPRN2 PLA2G4A SORCS1 COL2A1 DIRAS3 MAP6 PLCB1 SNORC TP53AIP1 PLCH1 ADGRL3 PIP EGR1 RERG IRAK3 NPR1 TBX18 SMAD9 AURKB KIT PPARG ANGPTL4 CLEC3B CCNA2 RADIL C16orf89 APOB ATP13A4 RBP4 ADAMTS18 MEGF10 AKAP6 LARP6 PCP4L1 LVRN MYH3 BHMT2 CCN5 CCL14 CCNE2 VSIG2 LCN10 MKI67 PKMYT1 KCNA6 TP63 HCAR3 MAP1LC3C EDN1 PLD1 SCGB2A2 ITPRIPL1 CYP11A1 FILIP1 GNAL RHOJ FGFR4 FGD3 FAM110D PCDHGB7 PIMREG SLC35G2 CASQ2 PTPRZ1 TFF1 NXPH4 MMP1 E2F8 HMGCLL1 MOCS1 VSNL1 WASF3 WSCD2 RGN DNA2 GPR146 LRRC4B NACAD CDNF ABCA9 CITED1 GPT CXCL5 AOC2 CORO2B ACKR1 MAP2 ADGRD1 CCM2L KLF4 RSPH1 PTCHD1 CFD FAM3B IRF7 FCER1A CACNA1G WSCD1 PCDH20 DLEC1 GAB2 TENM2 SCN2A HOXC13 ACKR4 ANKRD35 KIF23 PRC1 EBF2 NFKBIZ AOC3 TIMP4 ADAMTS1 MRAS CYTL1 TSLP MET SLAIN1 ANO5 FOXO1 PAK3 TRARG1 ADRB2 OXTR TINAGL1 IL6R CDO1 SOX15 CHST9 CSRNP1 PKD1L2 TNNT1 PCOLCE2 KY CXCL13 VSTM4 EDA2R CENPA AQP1 EXTL1 PTHLH MUC16 ISM1 CCDC136 RAD51 TEDC2 SKIDA1 KRT19 AOX1 GPR12 ZNF502 TMEM213 SARM1 ARHGEF4 KLK7 IGSF9B PAMR1 AFF2 SOX17 PDE2A PLPPR1 KCNJ12 CYP4B1 ARHGAP31 BRINP1 NYAP1 CAV1 VWF BBOX1 HMGB3 CTNND2 LIFR EGFLAM GINS2 SFRP1 SLC26A4 DMRT3 CCDC158 F10 ATP1B2 ADAMTSL2 IQGAP2 TRDN AKR1C1 VGLL1 CAMK2N1 LEPR PRSS21 GABRB3 ENPP2 CELSR1 IL34 MAB21L1 SPAG5 STAT5A CACNG4 MARCO EHF IGSF10 BMP2 SCGB1D2 PTH2R FAM13C CFL2 COL5A1 BMP3 ALX4 B3GAT1 ZNF667 ALDH1A3 CUBN FLG POPDC1 NECAB1 ISLR2 CHST8 FRMD3 CD300LG OBSCN GCNT4 BMPER CACNA2D2 ZDBF2 HTR2A SORBS1 KCNC2 CRYAB CEP55 CNTFR IL22RA2 SETBP1 MYOCD PAX9 CHL1 VIPR2 PGM5 HSPA12B GPLD1 AGTR1 ARTN MROH7 SH3BGRL2 NAALAD2 CCN1 PIWIL4 SLITRK6 HPGD GJB2 MUC5B CHST3 HP MYH11 NSG1 CYRIA CDC25C PRKN ERG SCARA5 PCDH18 TMTC1 MEF2C ALOX15B HOXA10 RIMS4 DZIP1L RSPO3 GRIK5 LDB2 SHROOM4 GCOM1 ITIH5 LIPE TRPC1 RNF183 SPAG17 SGCG CBX4 CNNM1 SPC25 PM20D2 LRP2 PDE1C DNAH2 ADGRF1 TESC RGS9 RNF186 NRN1 LAMA3 GLYAT SLC35F3 FAM89A C7 FOXI1 PLAC9 SOX7 BEND7 KRT17 TMOD1 KRT5 FNDC1 ECSCR SLC6A16 PLEKHS1 LRRC3B PYGM PDE9A CALML3 ITIH2 ARHGAP29 AMY2B NDN GPBAR1 KLF9 RAPGEF3 CDKN2D SKA3 PHKG1 CFB EGFR SAA4 LRRC15 MYC MCRIP2 SELP GPIHBP1 SSTR1 NRIP2 MYOC CENPU NAT1 ABCA10 RSPO1 RUNX1T1 NPM2 ENPP6 CDC45 SPAG16 EBF1 ADAMTSL3 PITX1 SBSPON BACH2 PCYT1B BPIFB2 BMP6 TGFBR2 KANK3 PLA2G2A TRIM58 ASTN1 PCDHB2 ALOX15 ZNF727 TMPRSS2 SYNE1 SPAAR CEACAM6 DRD2 FABP4 KLHL29 AQP7 KLF15 ANXA1 EGR3 SCML2 ZDHHC2 A2M OPRPN CAPN3 PTPRB SLC19A3 C6orf141 RDH5 ROPN1B APOD GIMAP8 INKA2 HES6 SLC5A1 SLC7A10 AKAP19 FBN2 ZFP36L2 TRPC6 ATOH8 HS3ST4 TDRD10 KRT16 CDH12 NAV3 MYOM2 SHISAL1 STMN1 ATOSA FRMD1 SCN3A CNTN4 RASSF9 RASEF MYCT1 SRPX COL12A1 GAS2L2 NR3C1 NBPF14 CALB2 CKS2 DBNDD1 KLK6 LHFPL6 FZD4 SATB1 ERCC6L ANO3 SKA1 CAVIN1 HASPIN ADCY2 CLXN BCL2 BNC1 SLC6A2 GEM RFX2 NKAPL RND3 RIMS3 PLXNA4 CNR1 IFFO2 PELI1 OSR1 SLC22A3 HSPB2 MSRB3 GRIA4 MAML2 CRB2 TWIST2 GTSE1 NPR2 PRDM8 KCNH3 HACD1 SEMA6D SLC28A3 CYP39A1 ITGA8 SCN3B CX3CL1 BUB1B SACK1E LAMA1 DIRAS2 DPYSL2 FZD7 ATP13A5 KBTBD11 CLDN11 ST8SIA2 TTYH1 MRGPRX3 SRSF12 C1QTNF9 TNS2 POU6F1 ADAMTS14 N4BP2L1 PTPN14 TMEM100 TMEM35A DNAI4 MAMDC2 CNKSR2 LRIG3 NOSTRIN RASGRP2 ADH1A AASS DNER CKMT2 FAM180B LRRN3 ORC1 NR3C2 TNS1 TSHZ2 CD79B AKAP12 CD24 CDCA3 KCTD12 NBEA RASIP1 AUNIP CMTM7 CALCOCO1 CEP112 NUDT11 ZNF334 CA3 DIO3 HOXC10 RAMP2 FANCI CCNB1 TEK EMCN TANK CFI PPP2R2C ANKRD53 NNAT KPNA2 NTF4 TMEM88 EPHA7 HTRA3 GPR75 RTKN2 HRCT1 FOLR2 LRRTM2 CIDEC ABCG2 RCAN1 ACE2 DAAM2 ALDOC LONRF3 PLPPR3 GAS2 PCDH19 FAM162B NEURL1 ADGRG6 GPD1L PARM1 PRUNE2 INSYN2B SORBS2 MPL ZNF300 ITPRID1 BHLHE41 UHRF1 PTCH2 PROX1 ADHFE1 SEMA6A GDF5 BTG2 GIMAP1 LURAP1 HAND2 ANOS1 AQP5 CXCR2 PTPRQ RIPK4 TDRP DSC2 GTF2IRD2B GARNL3 LMOD1 FIGN SNCG PBK SMYD1 LIMCH1 NDP MMRN2 KLHL13 ARHGAP20 MYLK MRC1 KCNE4 MEIS2 NCALD XRCC2 MTURN GNAO1 MYL9 PI16 CPA3 PLP1 HAAO PPP1R16B MLXIPL RGS22 TRIM17 SYNE3 SLCO1A2 CNTNAP3 GRIA2 CRIM1 LMNB1 KCNAB1 CCDC141 CCNB2 HBB AFP TMEM37 VEGFD DMD ZWINT NCMAP TACR1 IGF1 COL4A3 LUZP2 SIM1 RGS5 LEFTY2 EPHB1 TAT RNF180 TK1 ADH1C AFF3 HS6ST3 DPP4 SMIM10L2B ERBB4 CLEC4F SOCS2 ZEB2 GPR88 EDNRB FGD4 CD1C COL17A1 CIMIP2B TMEM47 CD164L2 PDZK1 SLC1A1 KLB ADGRG2 GRM4 CAB39L PTH1R EPHB6 DEGS2 INHBB SYN2 MMD CYP26A1 COL3A1 KRT6B ABCC6 DTX1 FMO2 BIN1 KRT6C BOC BCHE BLM CYBRD1 MISP BNC2 RASL10A SLC6A14 SOX8 COL6A6 C6 COLGALT2 DENND2A NPTX1 ANGPTL7 WNT6 CHAD MAOB ABCB1 LIN7A TMEM178A TENT5B OIP5 BICDL1 RUNDC3B DYNC1I1 KCNMB1 ADGRB2 MOGAT2 SPP1 NPY5R CCDC152 ADAM33 ARL4A PTGDR ZNF354C MAFF SYT15 MGP MELTF EDN2 SDK2 CDH5 ZNF454 SPEG SH3D19 ZMYND10 DSEL PECAM1 PLEKHB1 BARX2 SOBP HSPB8 SPHKAP MICU3 CAPN11 PRKCA PKP1 KLF6 ARHGEF6 VSIR KLF11 ACSM5 JPH2 LEP ADRA1A NRG2 CCL21 MOB3B GRIN2A KIF18B BMP5 SLC2A4 CC2D2A RNF150 LTBP4 SOX5 SLC16A7 DNASE1L3 STAC2 HOXA4 TCN1 TROAP CD40LG ARHGAP11A STX11 PTPRT RBMS3 TPPP SMOC2 EDN3 LYVE1 PRNP PKDCC P2RY12 LARGE2 CLCA4 KIF2C C14orf180 LMO2 DENND2C MT1A NBPF6 SLC26A7 CLDN5 TNFRSF10D TCEAL5 DEPDC1 IGF2BP2 PCDH11X MUCL1 ADCY4 NIBAN1 RNFT2 SGK2 GIMAP7 GJB3 NMT2 LEF1 DIRAS1 C10orf90 PHYHIP LMO3 HRC NDNF HBA1 MMP3 MEDAG NOTCH4 CRHR1 CXCL14 PDK4 TUB KRT81 HDC WDR62 DPP6 SRL ARL10 CLIC5 CRHBP ASPN COL11A1 KCNS1 SLC25A34 ABO ALS2CL ATRNL1 CCN6 ARHGEF15 SLC14A2 CCL13 CDKN3 KCNE1 HPN STOX2 DMRTA1 CCDC85A POU2AF3 MTFR2 MMP13 NPHP3 ANXA8 ADTRP NLGN4X CFAP92 DOK7 PFKFB1 ZFP2 PCDHB7 PDE5A USP44 PALMD CFAP91 P3H2 TMEM273 KIF15 DES HYCC1 CBFA2T3 LRRC26 FILIP1L GRIK3 RGS6 ENTREP1 DCHS2 NR4A1 CSGALNACT1 ATP8A1 ROBO4 HSPB6 CYP4X1 CD36 ABLIM3 ZCCHC24 HOXA2 RGL1 MGAT3 ANPEP CD302 FIGNL2 LRP1B CMA1 ADCY5 ADM5 PLAAT5 SCN7A ALDH1A1 SIX2 S100B SAPCD2 ZNF154 FAM184A PIWIL2 RERGL ABCA12 NMNAT2 DUSP1 CENPO DCX PRG4 CENPK HEPACAM2 APCDD1 ASPA PLEKHM3 RBM20 B3GALT5 TRPM6 ESYT3 FAXDC2 HMMR PID1 DOCK11 GPM6A RNF145 FAM47E PALM2AKAP2 CLDN19 PPP1R14A ADIPOQ SMOC1 PPM1J LBP SLC25A27 FAT2 CLEC10A AKT3 MAP7D3 HERC5 KLK8 GABRP DEPDC1B BPIFB1 CXCL2 ELOVL2 UBE2S B3GNT5 ANKRD29 AK8 IFI30 SDR16C5 MMP11 DOC2B CXCL3 BIK TFPI SDS MUSTN1 KCNT2 NDRG1 CELF2 CXCL8 CNGA1 ADGRG3 XPNPEP2 GFRA2 TGFBR3 SELENOP EREG SCGB3A1 AKR1C3 ARID5B DACT2 TTK CLEC5A GSPT2 SOX10 KLF5 PCDHGB6 GALNT16 KLHDC1 RARB MCM2 CCDC178 OXGR1 LAMC2 ROPN1 PCDHGB2 CUX2 KCNH8 DLK2 PLPP3 CD34 RNF39 NMUR1 IL17D VIT DST TSPAN12 ST8SIA1 KLHL30 FOXA1 RECK DMGDH NDRG2 ADAMTS9 E2F2 EOGT CYP2A6 APBA1 CENPM ATP1A2 NTN4 JAM2 C17orf107 CLEC1A ARRB1 ABCB5 FGF1 GPER1 KRT23 GAS2L3 FHL5 TACC1 PPP1R3C FXYD1 STIL CCDC167 APCDD1L SPINK5 PLIN1 P3H4 ITGA10 PDE11A PCK1 DLGAP5 ITGA9 SMIM10L2A SYNM CLGN PLAGL1 IFI6 ESCO2 C1QTNF7 PSD2 STX19 LRRN4CL TCEAL2 CDC14B KCNA1 HEY2 PLK4 PLEKHH2 FAM228B MND1 EPAS1 ORC6 HSD17B13 OLR1 SLC7A3 PPARA JADE2 CRABP1 GPRASP1 FAT4 LGR6 TPO CYP4F22 ABCA5 UGT8 PAPPA2 GFAP GRK3 GRIK1 DLK1 IRS1 COL25A1 E2F7 GLS2 REM1 CDK1 SGO2 MUC6 KIF18A LGI4 DNAAF3 DSG1 JCHAIN PDGFD DSC3 GFUS KLHDC7A MSR1 YPEL4 GPRIN2 ALB JAKMIP3 NCAM1 GPM6B SHANK3 SOX6 NATD1 LGALS12 SLC34A2 CLIC2 CCNE1 CTHRC1 SLC9A6 ZNF385B KIFC1 GALNT15 PER1 RND1 NOVA1 MYLK4 CTSG KLK5 GDF10 RYR3 KNL1 ZBTB16 AHNAK TMEM139 ARRDC3 GHR PSRC1 FLNC CAND2 KCNIP2 ZC3H12C PEAR1 BEGAIN MEOX1 AMOTL2 NMNAT3 ROBO3 CAV2 PROS1 CCDC144A CACNB4 NFIB FAM107A ADAMTS8 PHF24 GPAM MBNL2 PAPSS2 LTF LY6D GPC3 ICAM2 IL1R1 PPARGC1A HJURP CYYR1 ALDH1A2 HOXC11 PPP4R4 KCNB1 ACSM3 FN1 BTBD8 KCNJ16 CAMK2B CSMD1 VWCE SLC7A5 LDB3 ANKRD30B CCNO MARK1 APOBEC3B SNCA CNTNAP2 KCNK15 LAGE3 NEIL3 MCM10 EME1 KCNJ2 ZNF488 TJP3 SPRY1 HOXA9 SVEP1 ADAMTS12 CPEB1 S1PR1 COX7A1 LRP4 ACTG2 MIA COL4A4 PCDHGA5 ABCA6 SLC16A12 NTRK3 NEURL3 PRCD TMOD2 LRRC8C FGF2 SCML1 C1QTNF6 BTC MGARP ABI3BP CCN4 ECRG4 STAB2 PACRG NLGN1 ANKK1 FRMPD1 NALCN PCDH9 MFAP4 EFCC1 ZDHHC15 TFAP2B MICAL2 MID1 ACOT7 SPX GFRA1 MESP1 TAMALIN FGFBP2 COL28A1 MYH7B SLC26A3 NRXN1 UGT2B11 ALDH1L1

Column: 41598_2019_Article_48318.nxml--Dominant_SGAs_Prop_of_Co-regulation
Genes (9): EGFR CDKN2B MARCHF9 SEC61G TTN TP53 MTAP PTEN CDKN2A
